Paper: PMC8326414
Gene lists read by software from the paper's tables and supplementary files (Rummagene). Names were converted to human gene symbols, whatever the organism studied; row order is not kept.

Column: mmc1.docx-1-Gene
Caption: Multimedia component 1
Genes (6): ACTA2 ACTB BDNF HMOX1 NTF4 RNASE7
